Paper: PMC3208134
Gene lists read by software from the paper's tables and supplementary files (Rummagene). Names were converted to human gene symbols, whatever the organism studied; row order is not kept.

Column: nihms305090.nxml--Gene_Region
Caption: × treatment associations at EOT and 6-month follow-up are reported in Tables 3 and **4**  Gender stratified SNP × treatment interaction results at 6-month follow-upSNP OR (95% CI)CNR1CHRNA5CHRNA3:CHRNB4CHRNA3CHRNA3;CHRNA5DRD1CHRNA3;CHRNB4POMCFOSBMAPK1PRKCABPDBHCHRNB4CHRNB2
Genes (11): CHRNA5 DBH PICK1 FOSB CHRNB4 CHRNA3 MAPK1 POMC CNR1 CHRNB2 DRD1
